Paper: PMC4172344
Source: Rummagene, which extracts columns of genes from supplementary tables. Genes are given as human symbols even where the study used another organism, and not in the table's order.

Column: v1.xml-Table_3-Gene
Genes (5): CA5A PHACTR3 PTPN22 RAB28 TRAF1
